Paper: PMC11488223
Source: Rummagene, which extracts columns of genes from supplementary tables. Genes are given as human symbols even where the study used another organism, and not in the table's order.

Column: 13036_2024_449_MOESM4_ESM.xlsx-Unprimed_vs_Positive_DAA_Result-ID
Genes (682): A2M ABCF2 ACOX1 ACP1 ACSL4 ACTL6A ACTR10 ACTR1A ADD1 ADI1 ADISSP ADPGK ADSS2 AFAP1 AGK AHCTF1 AHCY AHCYL1 AHNAK AHNAK2 AIMP2 AKAP8 AKT1S1 AKT2 AMDHD2 ANKFY1 ANKRD28 AP3M1 APOBEC3C APOL2 ARF6 ARFGAP3 ARHGDIA ARHGEF1 ARHGEF7 ARIH1 ARL1 ARL2 ARL6IP5 ARMC8 ARPC1B ARPC5 ASCC3 ASPH ATG7 ATOX1 ATP1B1 ATP1B3 ATP2B4 ATP5MJ ATP6V0D1 ATP6V1D ATP6V1E1 ATP6V1G1 B2M B4GALT1 BABAM2 BAZ1B BCAS2 BCCIP BCL10 BCL2L13 BDH2 BLVRB BOP1 BPNT2 BRCC3 BTAF1 BTF3 C11orf68 CALD1 CAMK2D CASP6 CAV1 CAV2 CCDC124 CCDC86 CD70 CD81 CDC16 CDC23 CDC37 CDC42BPB CDC42EP4 CDK11B CDK4 CDV3 CFDP1 CGGBP1 CHAMP1 CHMP1A CHMP4B CHMP7 CHRAC1 CHTOP CHURC1 CLASP1 CLIP1 CLPTM1 CLTA CNIH4 CNOT2 COASY COL5A1 COPS5 CORO1B COX5B COX6B1 CPSF7 CRK CRKL CRTAP CRYBG1 CRYZ CSNK1A1 CSRP1 CTNNBL1 CTPS1 CTSA CTSL CTTN CUL2 CUL3 CUL4A CUX1 CWC27 CYB5B CYBA DAGLB DAP3 DBI DCPH1 DCTD DCTN4 DCUN1D1 DDX19A DDX19B DEK DERL1 DERL2 DFFA DHCR24 DHRS1 DHX38 DKC1 DLST DNAAF10 DNAJA3 DNAJC13 DNAJC3 DNAJC7 DNPH1 DOCK10 DOCK5 DOP1B DPM1 DSG2 DSP DST DTYMK DYNLL1 EBNA1BP2 EBP ECHDC1 EDC4 EDF1 EDIL3 EEF1E1 EGLN1 EIF1 EIF2A EIF2B4 EIF2S3 EIF3G EIF3M EIF4G3 EIF5A ELAVL1 EMC2 EMC3 EMC7 EMG1 ENOPH1 EPN1 EPS15 ERAP2 ERGIC1 ERLIN2 ESYT2 ETFB ETV6 EXOSC3 FAHD1 FAHD2A FAM114A1 FAM3C FAM50A FASTKD4 FAU FBLIM1 FEN1 FGD2 FIP1L1 FKBP10 FKBP1A FKBP2 FKBP3 FMR1 FNDC3A FNDC3B FTH1 FTL GALNT2 GAR1 GBA1 GBF1 GDI1 GET4 GLT8D1 GMPPB GNA11 GNAI3 GOLGB1 GORASP2 GPS1 GPX1 GRB2 GRN GRPEL1 GRWD1 GSPT2 GSTM2 GTF2B GTPBP4 GULP1 H2AZ1 H2BC12 H3-7 HACD3 HACL2 HARS1 HBS1L HDGF HEATR3 HEBP2 HERC4 HIBADH HIGD1A HMGB3 HSDL2 HSPA14 HSPA5 HSPBP1 IAH1 ICMT IDH3B IFITM1 IFT172 IFT25 IFT27 IGBP1 IGF2R ILF2 IPO8 IRGQ ISOC1 ITGA2 ITGAV ITIH3 ITPA IWS1 JAGN1 JPT1 JUNB JUP KAT7 KCTD12 KCTD5 KDSR KIFBP KPNA4 KRT1 KRT2 KRT7 KRTCAP2 KTN1 L2HGDH LACTB LAMC1 LAMTOR5 LARP4 LARP4B LAS1L LGALS1 LGALS3 LGMN LIMS1 LLPH LMAN2 LMNB2 LNPK LSM3 LSS LTV1 LUC7L2 LYPLA1 MACROH2A2 MAN2B1 MAP1A MAP1LC3B2 MAP1S MAP2K4 MARCKSL1 MCRIP1 ME1 MEAK7 MESD METAP1 MFF MFN1 MFN2 MIF MMP14 MMS19 MOB1A MON2 MORF4L1 MRGBP MRI1 MRPL10 MRPL12 MRPL19 MRPL37 MRPL38 MRPL40 MRPL41 MRPL45 MRPL50 MRPS2 MRPS27 MRPS31 MRPS35 MRPS9 MRTO4 MSH6 MT-CYB MTHFS MTPN MTX2 MYEF2 MYLK MYO1E NAB2 NAGA NAPA NASP NAXE NCAPG NCAPH NCOA5 NDRG3 NDUFA8 NDUFA9 NDUFAF4 NDUFS1 NDUFS8 NECAP2 NEK9 NFKB1 NFYC NHLRC2 NIP7 NIPSNAP3A NIT2 NKPD1 NMI NMT1 NOB1 NOC4L NOSIP NPC1 NPLOC4 NPM1 NRBP1 NSFL1C NSUN2 NTMT1 NUDCD2 NUDCD3 NUDT21 NUP153 NUP37 NUP43 NUP54 NUP85 NXF1 OAS1 OCIAD1 OSBPL10 OSBPL8 PAF1 PAK2 PALLD PALM2AKAP2 PBDC1 PC PCID2 PCLO PDAP1 PDCD10 PDCD1LG2 PDCD2L PDCD5 PDCL3 PDP1 PDS5A PDS5B PDXK PEF1 PELP1 PFDN2 PFDN5 PFKFB3 PFKM PGP PGRMC1 PHLDB2 PICALM PIK3C3 PIN4 PIP4P1 PKN2 PLEKHA2 PLXNB2 PNO1 POGLUT3 POLD1 POLDIP3 POLE3 POLR2E POMK POR PPAN PPIA PPIF PPIH PPP2R2A PPP2R5C PPP2R5E PPP4R1 PPP6C PPP6R3 PPT1 PPWD1 PRAF2 PRDX2 PRKCD PRPF18 PSAT1 PSMB3 PSMB8 PSMD4 PSMD5 PSME4 PSMF1 PSMG3 PTBP3 PTEN PTGES3 PTGR1 PTPN11 PTPN12 PURB PUS1 PWP1 PYGM QDPR QNG1 RAB10 RAB13 RAB1A RAB1B RAB23 RAB31 RAB32 RAB3B RAB3GAP1 RAB43 RAB5B RAC1 RANBP1 RASA1 RBBP7 RBMS1 RBMS2 RECQL RHOA RHOC RIDA RING1 RIPK1 RIPK2 RNH1 RNPS1 RP2 RPA3 RPIA RPL11 RPL19 RPL24 RPL28 RPL35 RPL38 RPL39 RPL5 RPL6 RPL7L1 RPL8 RPS12 RPS17 RPS27A RPS28 RPS7 RRAGC RRAS RRM2 RRP12 RRP15 RTCA S100A11 S100A6 SAE1 SAFB SART3 SBDS SCAMP1 SCCPDH SEC14L2 SEC23IP SEC61B SEC61G SEC63 SEH1L SF3A3 SF3B5 SH3BGRL SH3BP4 SH3KBP1 SHC1 SKIC2 SKIC3 SKIC8 SKP1 SLC16A3 SLC25A1 SLC25A4 SLC2A1 SLC38A2 SLC38A5 SLK SMARCB1 SMARCD2 SNAP29 SNRPA1 SNRPC SNU13 SNX1 SNX27 SNX4 SOAT1 SOD1 SP100 SPAG9 SPCS2 SPTLC2 SRP68 SRP72 SRRM2 SRSF1 SRSF9 STARD13 STAT3 STING1 STK24 STMN1 STRN STT3A STX7 STXBP1 SUMF2 SUN2 SUPT5H SWAP70 SYAP1 SYF2 SYPL1 TAF15 TALDO1 TBCA TBCE TCERG1 TELO2 TFB2M TGFB1I1 THBS1 THOC2 THRAP3 THUMPD1 TIMM23 TIMM44 TIMM50 TMED5 TMEM109 TMEM245 TMEM258 TMEM65 TMSB10 TMSB4X TNS3 TOM1 TOMM40 TP53 TPP2 TRAPPC3 TRAPPC5 TRIM16 TRIO TRIP10 TRIP13 TRIP6 TRMT6 TSLIG3A TSN TUBA1A TUBA4A TUBB4A TUBGCP2 TXNDC17 UBAP2 UBE2H UBE2J1 UBE2Z UBE3C UBLCP1 UBTF UCHL1 UCHL3 UFM1 UHRF1 UQCRB USP47 USP48 USP8 USP9X VAMP3 VAMP5 VASP VDAC3 VKORC1L1 VMP1 VPS26A VPS26C VPS29 VPS45 WDR11 WDR18 WDR36 WDR4 WDR48 XPO7 XPOT YBX1 YKT6 YTHDF3 YWHAH ZC3H7B ZFR ZNF207 ZNF326 ZNF638 ZW10 ZYX

Column: 13036_2024_449_MOESM4_ESM.xlsx-Unprimed_vs_Positive_DAA_Result-KEGG_FC_GAMMA_R_MEDIATED_PHAGOCYTOSIS; 13036_2024_449_MOESM4_ESM.xlsx-Up-KEGG_FC_GAMMA_R_MEDIATED_PHAGOCYTOSIS; 13036_2024_449_MOESM4_ESM.xlsx-Down-KEGG_FC_GAMMA_R_MEDIATED_PHAGOCYTOSIS
Genes (96): AKT1 AKT2 AKT3 AMPH ARF6 ARPC1A ARPC1B ARPC2 ARPC3 ARPC4 ARPC5 ARPC5L ASAP1 ASAP2 ASAP3 CDC42 CFL1 CFL2 CRK CRKL DNM1 DNM1L DNM2 DNM3 DOCK2 FCGR1A FCGR2A FCGR2B FCGR2C FCGR3A GAB2 GSN HCK INPP5D LAT LIMK1 LIMK2 LYN MAP2K1 MAPK1 MAPK3 MARCKS MARCKSL1 MYO10 NCF1 PAK1 PIK3CA PIK3CB PIK3CD PIK3CG PIK3R1 PIK3R2 PIK3R3 PIK3R5 PIKFYVE PIP4K2B PIP5K1A PIP5K1B PIP5K1C PLA2G4A PLA2G4B PLA2G4D PLA2G4E PLA2G4F PLA2G6 PLCG1 PLCG2 PLD1 PLD2 PLPP1 PLPP2 PLPP3 PRKCA PRKCB PRKCD PRKCE PRKCG PTPRC RAC1 RAC2 RAF1 RPS6KB1 RPS6KB2 SCIN SPHK1 SPHK2 SYK VASP VAV1 VAV2 VAV3 WAS WASF1 WASF2 WASF3 WASL

Column: 13036_2024_449_MOESM4_ESM.xlsx-Unprimed_vs_Positive_DAA_Result-BIOCARTA_G2_PATHWAY; 13036_2024_449_MOESM4_ESM.xlsx-Up-BIOCARTA_G2_PATHWAY; 13036_2024_449_MOESM4_ESM.xlsx-Down-BIOCARTA_G2_PATHWAY
Genes (24): ATM ATR BRCA1 CCNB1 CDC25A CDC25B CDC25C CDC34 CDK1 CDKN1A CDKN2D CHEK1 CHEK2 EP300 GADD45A MDM2 MYT1 PLK1 PRKDC RPS6KA1 TP53 WEE1 YWHAH YWHAQ

Column: 13036_2024_449_MOESM4_ESM.xlsx-Unprimed_vs_Positive_DAA_Result-BIOCARTA_GABA_PATHWAY; 13036_2024_449_MOESM4_ESM.xlsx-Up-BIOCARTA_GABA_PATHWAY; 13036_2024_449_MOESM4_ESM.xlsx-Down-BIOCARTA_GABA_PATHWAY
Genes (10): GABARAP GABRA1 GABRA2 GABRA3 GABRA4 GABRA5 GABRA6 GPHN NSF UBQLN1

Column: 13036_2024_449_MOESM4_ESM.xlsx-Unprimed_vs_Positive_DAA_Result-BIOCARTA_PYK2_PATHWAY; 13036_2024_449_MOESM4_ESM.xlsx-Up-BIOCARTA_PYK2_PATHWAY; 13036_2024_449_MOESM4_ESM.xlsx-Down-BIOCARTA_PYK2_PATHWAY
Genes (27): BCAR1 CALM1 CALM2 CALM3 CRKL GNAQ GRB2 HRAS JUN MAP2K1 MAP2K2 MAP2K3 MAP2K4 MAP3K1 MAPK1 MAPK14 MAPK3 MAPK8 PAK1 PLCG1 PRKCA PRKCB PTK2B RAC1 RAF1 SHC1 SOS1

Column: 13036_2024_449_MOESM4_ESM.xlsx-Unprimed_vs_Positive_DAA_Result-BIOCARTA_TGFB_PATHWAY; 13036_2024_449_MOESM4_ESM.xlsx-Up-BIOCARTA_TGFB_PATHWAY; 13036_2024_449_MOESM4_ESM.xlsx-Down-BIOCARTA_TGFB_PATHWAY
Genes (19): APC CDH1 CREBBP EP300 MAP2K1 MAP3K7 MAPK3 SKIL SMAD2 SMAD3 SMAD4 SMAD7 TAB1 TGFB1 TGFB2 TGFB3 TGFBR1 TGFBR2 ZFYVE9

Column: 13036_2024_449_MOESM4_ESM.xlsx-Unprimed_vs_Positive_DAA_Result-BIOCARTA_TNFR1_PATHWAY; 13036_2024_449_MOESM4_ESM.xlsx-Up-BIOCARTA_TNFR1_PATHWAY; 13036_2024_449_MOESM4_ESM.xlsx-Down-BIOCARTA_TNFR1_PATHWAY
Genes (29): ARHGDIB BAG4 CASP2 CASP3 CASP8 CRADD DFFA DFFB FADD JUN LMNA LMNB1 LMNB2 MADD MAP2K4 MAP3K1 MAP3K7 MAPK8 PAK1 PAK2 PARP1 PRKDC RB1 RIPK1 SPTAN1 TNF TNFRSF1A TRADD TRAF2

Column: 13036_2024_449_MOESM4_ESM.xlsx-Unprimed_vs_Positive_DAA_Result-PID_HDAC_CLASSIII_PATHWAY; 13036_2024_449_MOESM4_ESM.xlsx-Up-PID_HDAC_CLASSIII_PATHWAY; 13036_2024_449_MOESM4_ESM.xlsx-Down-PID_HDAC_CLASSIII_PATHWAY
Genes (26): ACSS1 ACSS2 BAX CDKN1A CREBBP EP300 FHL2 FOXO1 FOXO3 FOXO4 H1-4 H4C9 HDAC4 HOXA10 KAT2B MEF2D MYOD1 PPARGC1A SIRT1 SIRT2 SIRT3 SIRT7 TP53 TUBA1B TUBB2A XRCC6

Column: 13036_2024_449_MOESM4_ESM.xlsx-Unprimed_vs_Positive_DAA_Result-PID_RET_PATHWAY; 13036_2024_449_MOESM4_ESM.xlsx-Up-PID_RET_PATHWAY; 13036_2024_449_MOESM4_ESM.xlsx-Down-PID_RET_PATHWAY
Genes (39): BCAR1 CREB1 CRK DOK1 DOK4 DOK5 DOK6 FRS2 GAB1 GDNF GFRA1 GRB10 GRB2 GRB7 HRAS IRS1 IRS2 JUN MAPK1 MAPK3 MAPK8 NCK1 PDLIM7 PIK3CA PIK3R1 PRKACA PRKCA PTK2 PTPN11 PXN RAC1 RAP1A RASA1 RET RHOA SHANK3 SHC1 SOS1 SRC

Column: 13036_2024_449_MOESM4_ESM.xlsx-Unprimed_vs_Positive_DAA_Result-PID_IGF1_PATHWAY; 13036_2024_449_MOESM4_ESM.xlsx-Up-PID_IGF1_PATHWAY; 13036_2024_449_MOESM4_ESM.xlsx-Down-PID_IGF1_PATHWAY
Genes (29): AKT1 BAD BCAR1 CRK CRKL GRB10 GRB2 HRAS IGF1R IRS1 IRS2 NCK2 PDPK1 PIK3CA PIK3R1 PRKCD PRKCZ PRKD1 PTK2 PTPN1 PTPN11 PXN RACK1 RAF1 RPS6KB1 SHC1 SOS1 YWHAE YWHAZ

Column: 13036_2024_449_MOESM4_ESM.xlsx-Unprimed_vs_Positive_DAA_Result-PID_EPHA2_FWD_PATHWAY; 13036_2024_449_MOESM4_ESM.xlsx-Up-PID_EPHA2_FWD_PATHWAY; 13036_2024_449_MOESM4_ESM.xlsx-Down-PID_EPHA2_FWD_PATHWAY
Genes (19): ACP1 ARHGAP35 BCAR1 CBL EFNA1 EPHA2 GRB2 INPPL1 PAK1 PIK3CA PIK3R1 PTK2 RAC1 RHOA SHC1 SRC TIAM1 VAV2 VAV3

Column: 13036_2024_449_MOESM4_ESM.xlsx-Unprimed_vs_Positive_DAA_Result-PID_RAC1_PATHWAY; 13036_2024_449_MOESM4_ESM.xlsx-Up-PID_RAC1_PATHWAY; 13036_2024_449_MOESM4_ESM.xlsx-Down-PID_RAC1_PATHWAY
Genes (54): ABI1 ABI2 ACTR2 ACTR3 ARHGAP5 ARHGDIA ARPC1B ARPC2 ARPC3 ARPC4 ARPC5 ATF2 BAIAP2 BCAR1 BRK1 CDH1 CFL1 CRK CTNNA1 CTNNB1 CYBA CYBB CYFIP2 IQGAP1 IQGAP3 JUN LIMK1 MAP2K3 MAP2K4 MAP2K6 MAP2K7 MAP3K1 MAP3K11 MAPK14 MAPK8 MAPK9 NCF1 NCF2 NCKAP1 NOX1 NOXA1 NOXO1 PAK1 PAK2 PIP5K1A PIP5K1B PIP5K1C PLCB2 RAC1 RACGAP1 STAT3 STAT5A WASF1 WASF2

Column: 13036_2024_449_MOESM4_ESM.xlsx-Unprimed_vs_Positive_DAA_Result-PID_FAK_PATHWAY; 13036_2024_449_MOESM4_ESM.xlsx-Up-PID_FAK_PATHWAY; 13036_2024_449_MOESM4_ESM.xlsx-Down-PID_FAK_PATHWAY
Genes (58): ACTA1 ACTN1 ARHGAP26 ARHGAP35 ARHGEF11 ARHGEF28 ARHGEF7 ASAP1 BCAR1 BMX BRAF CAPN2 CCND1 CRK DOCK1 ELMO1 ETS1 FYN GIT2 GRB2 GRB7 ITGA5 ITGAV ITGB1 ITGB5 JUN KLF8 MAP2K1 MAP2K4 MAPK1 MAPK8 MAPK8IP3 MAPK9 MMP14 NCK1 NCK2 PAK1 PIK3CA PIK3R1 PLCG1 PTK2 PXN RAC1 RAF1 RAP1A RAP1B RAPGEF1 RASA1 RHOA ROCK2 RRAS SH3GL1 SOS1 SRC TLN1 VCL WASL YES1

Column: 13036_2024_449_MOESM4_ESM.xlsx-Unprimed_vs_Positive_DAA_Result-PID_HES_HEY_PATHWAY; 13036_2024_449_MOESM4_ESM.xlsx-Up-PID_HES_HEY_PATHWAY; 13036_2024_449_MOESM4_ESM.xlsx-Down-PID_HES_HEY_PATHWAY
Genes (48): AR ARNT ASCL1 BGLAP CAMK2D CD4 CDKN1B CREBBP CTBP1 E2F1 EP300 GAA GATA1 GATA4 GATA6 GHR HDAC1 HES1 HES6 HEY1 HEY2 HIF1A ID1 JAK2 KDM1A KDR MAML1 MAML2 MYB MYOD1 NCOA1 NCOR1 NCOR2 NEUROG3 NOTCH1 PARP1 PTF1A RB1 RBBP8 RBPJ RCAN1 RUNX2 SPEN STAT3 TCF3 TLE1 TWIST1 YY1

Column: 13036_2024_449_MOESM4_ESM.xlsx-Unprimed_vs_Positive_DAA_Result-REACTOME_DAG_AND_IP3_SIGNALING; 13036_2024_449_MOESM4_ESM.xlsx-Up-REACTOME_DAG_AND_IP3_SIGNALING; 13036_2024_449_MOESM4_ESM.xlsx-Down-REACTOME_DAG_AND_IP3_SIGNALING
Genes (40): ADCY1 ADCY2 ADCY3 ADCY4 ADCY5 ADCY6 ADCY7 ADCY8 ADCY9 AHCYL1 CALM1 CAMK2A CAMK2B CAMK2D CAMK2G CAMK4 CAMKK1 CAMKK2 CREB1 GRK2 ITPR1 ITPR2 ITPR3 KPNA2 PDE1A PDE1B PDE1C PLCG1 PRKACA PRKACB PRKACG PRKAR1A PRKAR1B PRKAR2A PRKAR2B PRKCA PRKCD PRKCE PRKCG PRKX

Column: 13036_2024_449_MOESM4_ESM.xlsx-Unprimed_vs_Positive_DAA_Result-REACTOME_DEGRADATION_OF_THE_EXTRACELLULAR_MATRIX; 13036_2024_449_MOESM4_ESM.xlsx-Up-REACTOME_DEGRADATION_OF_THE_EXTRACELLULAR_MATRIX; 13036_2024_449_MOESM4_ESM.xlsx-Down-REACTOME_DEGRADATION_OF_THE_EXTRACELLULAR_MATRIX
Genes (140): A2M ACAN ADAM10 ADAM15 ADAM17 ADAM8 ADAM9 ADAMTS1 ADAMTS16 ADAMTS18 ADAMTS4 ADAMTS5 ADAMTS8 ADAMTS9 BCAN BMP1 BSG CAPN1 CAPN10 CAPN11 CAPN12 CAPN13 CAPN14 CAPN15 CAPN2 CAPN3 CAPN5 CAPN6 CAPN7 CAPN8 CAPN9 CAPNS1 CAPNS2 CASP3 CAST CD44 CDH1 CMA1 COL10A1 COL11A1 COL11A2 COL12A1 COL13A1 COL14A1 COL15A1 COL16A1 COL17A1 COL18A1 COL19A1 COL1A1 COL1A2 COL23A1 COL25A1 COL26A1 COL2A1 COL3A1 COL4A1 COL4A2 COL4A3 COL4A4 COL4A5 COL4A6 COL5A1 COL5A2 COL5A3 COL6A1 COL6A2 COL6A3 COL6A5 COL6A6 COL7A1 COL8A1 COL8A2 COL9A1 COL9A2 COL9A3 CTRB1 CTRB2 CTSB CTSD CTSG CTSK CTSL CTSS CTSV DCN ELANE ELN FBN1 FBN2 FBN3 FN1 FURIN HSPG2 HTRA1 KLK2 KLK7 KLKB1 LAMA3 LAMA5 LAMB1 LAMB3 LAMC1 LAMC2 MMP1 MMP10 MMP11 MMP12 MMP13 MMP14 MMP15 MMP16 MMP17 MMP19 MMP2 MMP20 MMP24 MMP25 MMP3 MMP7 MMP8 MMP9 NCSTN NID1 OPTC PHYKPL PLG PRSS1 PRSS2 PSEN1 SCUBE1 SCUBE3 SPOCK3 SPP1 TIMP1 TIMP2 TLL1 TLL2 TMPRSS6 TPSAB1

Column: 13036_2024_449_MOESM4_ESM.xlsx-Unprimed_vs_Positive_DAA_Result-REACTOME_SEMAPHORIN_INTERACTIONS; 13036_2024_449_MOESM4_ESM.xlsx-Up-REACTOME_SEMAPHORIN_INTERACTIONS; 13036_2024_449_MOESM4_ESM.xlsx-Down-REACTOME_SEMAPHORIN_INTERACTIONS
Genes (64): ARHGAP35 ARHGEF11 ARHGEF12 CD72 CDK5 CDK5R1 CFL1 CRMP1 DPYSL2 DPYSL3 DPYSL4 DPYSL5 ERBB2 FARP2 FES FYN GSK3B HSP90AA1 HSP90AB1 ITGA1 ITGB1 LIMK1 LIMK2 MET MYH10 MYH11 MYH14 MYH9 MYL12B MYL6 MYL9 NRP1 PAK1 PAK2 PAK3 PIP5K1C PLXNA1 PLXNA2 PLXNA3 PLXNA4 PLXNB1 PLXNB3 PLXNC1 PLXND1 PTPRC RAC1 RHOA RHOB RHOC RND1 ROCK1 ROCK2 RRAS SEMA3A SEMA3E SEMA4A SEMA4D SEMA5A SEMA6A SEMA6D SEMA7A TLN1 TREM2 TYROBP

Column: 13036_2024_449_MOESM4_ESM.xlsx-Unprimed_vs_Positive_DAA_Result-REACTOME_SIGNAL_AMPLIFICATION; 13036_2024_449_MOESM4_ESM.xlsx-Up-REACTOME_SIGNAL_AMPLIFICATION; 13036_2024_449_MOESM4_ESM.xlsx-Down-REACTOME_SIGNAL_AMPLIFICATION
Genes (31): GNA11 GNA13 GNA14 GNA15 GNAI1 GNAI2 GNAI3 GNAQ GNAT3 GNB1 GNB2 GNB3 GNB4 GNB5 GNG10 GNG11 GNG12 GNG13 GNG2 GNG3 GNG4 GNG5 GNG7 GNGT1 GNGT2 MAPK14 P2RY1 P2RY12 PLA2G4A SRC TBXA2R

Column: 13036_2024_449_MOESM4_ESM.xlsx-Unprimed_vs_Positive_DAA_Result-REACTOME_THROMBIN_SIGNALLING_THROUGH_PROTEINASE_ACTIVATED_RECEPTORS_PARS; 13036_2024_449_MOESM4_ESM.xlsx-Up-REACTOME_THROMBIN_SIGNALLING_THROUGH_PROTEINASE_ACTIVATED_RECEPTORS_PARS; 13036_2024_449_MOESM4_ESM.xlsx-Down-REACTOME_THROMBIN_SIGNALLING_THROUGH_PROTEINASE_ACTIVATED_RECEPTORS_PARS
Genes (31): ARRB1 ARRB2 F2 F2R F2RL2 F2RL3 GNA11 GNA12 GNA13 GNA14 GNA15 GNAQ GNB1 GNB2 GNB3 GNB4 GNB5 GNG10 GNG11 GNG12 GNG13 GNG2 GNG3 GNG4 GNG5 GNG7 GNGT1 GNGT2 MAPK1 MAPK3 SRC

Column: 13036_2024_449_MOESM4_ESM.xlsx-Unprimed_vs_Positive_DAA_Result-REACTOME_PLATELET_HOMEOSTASIS; 13036_2024_449_MOESM4_ESM.xlsx-Up-REACTOME_PLATELET_HOMEOSTASIS; 13036_2024_449_MOESM4_ESM.xlsx-Down-REACTOME_PLATELET_HOMEOSTASIS
Genes (85): APOB ATP2A1 ATP2A2 ATP2A3 ATP2B1 ATP2B2 ATP2B3 ATP2B4 CALM1 FGR GNAS GNB1 GNB2 GNB3 GNB4 GNB5 GNG10 GNG11 GNG12 GNG13 GNG2 GNG3 GNG4 GNG5 GNG7 GNGT1 GNGT2 GUCY1A1 GUCY1A2 GUCY1B1 IRAG1 ITPR1 ITPR2 ITPR3 KCNMA1 KCNMB1 KCNMB2 KCNMB3 KCNMB4 LRP8 MAPK14 NOS1 NOS2 NOS3 ORAI1 ORAI2 P2RX1 P2RX2 P2RX3 P2RX4 P2RX5 P2RX6 P2RX7 PAFAH2 PDE10A PDE11A PDE1A PDE1B PDE2A PDE5A PDE9A PECAM1 PLA2G4A PPP2CA PPP2CB PPP2R1A PPP2R1B PPP2R5A PPP2R5B PPP2R5C PPP2R5D PPP2R5E PRKG1 PRKG2 PTGIR PTPN11 PTPN6 SLC8A1 SLC8A2 SLC8A3 SRI STIM1 TRPC3 TRPC6 TRPC7

Column: 13036_2024_449_MOESM4_ESM.xlsx-Unprimed_vs_Positive_DAA_Result-REACTOME_ADVANCED_GLYCOSYLATION_ENDPRODUCT_RECEPTOR_SIGNALING; 13036_2024_449_MOESM4_ESM.xlsx-Up-REACTOME_ADVANCED_GLYCOSYLATION_ENDPRODUCT_RECEPTOR_SIGNALING; 13036_2024_449_MOESM4_ESM.xlsx-Down-REACTOME_ADVANCED_GLYCOSYLATION_ENDPRODUCT_RECEPTOR_SIGNALING
Genes (13): AGER APP CAPZA1 CAPZA2 DDOST HMGB1 LGALS3 MAPK1 MAPK3 PRKCSH S100A12 S100B SAA1

Column: 13036_2024_449_MOESM4_ESM.xlsx-Unprimed_vs_Positive_DAA_Result-REACTOME_INTEGRATION_OF_PROVIRUS; 13036_2024_449_MOESM4_ESM.xlsx-Up-REACTOME_INTEGRATION_OF_PROVIRUS; 13036_2024_449_MOESM4_ESM.xlsx-Down-REACTOME_INTEGRATION_OF_PROVIRUS
Genes (9): BANF1 HMGA1 KPNA1 LIG4 PPIA PSIP1 XRCC4 XRCC5 XRCC6

Column: 13036_2024_449_MOESM4_ESM.xlsx-Unprimed_vs_Positive_DAA_Result-BIOCARTA_NEUTROPHIL_PATHWAY; 13036_2024_449_MOESM4_ESM.xlsx-Up-BIOCARTA_NEUTROPHIL_PATHWAY; 13036_2024_449_MOESM4_ESM.xlsx-Down-BIOCARTA_NEUTROPHIL_PATHWAY
Genes (8): CD44 ICAM1 ITGAL ITGAM ITGB2 PECAM1 SELE SELL

Column: 13036_2024_449_MOESM4_ESM.xlsx-Unprimed_vs_Positive_DAA_Result-REACTOME_COENZYME_A_BIOSYNTHESIS; 13036_2024_449_MOESM4_ESM.xlsx-Up-REACTOME_COENZYME_A_BIOSYNTHESIS; 13036_2024_449_MOESM4_ESM.xlsx-Down-REACTOME_COENZYME_A_BIOSYNTHESIS
Genes (8): COASY PANK1 PANK2 PANK3 PANK4 PPCDC PPCS SLC25A16

Column: 13036_2024_449_MOESM4_ESM.xlsx-Unprimed_vs_Positive_DAA_Result-REACTOME_CARDIAC_CONDUCTION; 13036_2024_449_MOESM4_ESM.xlsx-Up-REACTOME_CARDIAC_CONDUCTION; 13036_2024_449_MOESM4_ESM.xlsx-Down-REACTOME_CARDIAC_CONDUCTION
Genes (139): ABCC9 AHCYL1 AKAP9 ASPH ATP1A1 ATP1A2 ATP1A3 ATP1A4 ATP1B1 ATP1B2 ATP1B3 ATP2A1 ATP2A2 ATP2A3 ATP2B1 ATP2B2 ATP2B3 ATP2B4 CACNA1C CACNA1D CACNA1F CACNA1S CACNA2D1 CACNA2D2 CACNA2D3 CACNA2D4 CACNB1 CACNB2 CACNB3 CACNB4 CACNG1 CACNG2 CACNG3 CACNG4 CACNG5 CACNG6 CACNG7 CACNG8 CALM1 CAMK2A CAMK2B CAMK2D CAMK2G CASQ1 CASQ2 CLIC2 CORIN DMPK FGF11 FGF12 FGF13 FGF14 FKBP1B FXYD1 FXYD2 FXYD3 FXYD4 FXYD6 FXYD7 GATA4 HIPK1 HIPK2 ITPR1 ITPR2 ITPR3 KAT2B KCND1 KCND2 KCND3 KCNE1 KCNE2 KCNE3 KCNE4 KCNE5 KCNH2 KCNIP1 KCNIP2 KCNIP3 KCNIP4 KCNJ11 KCNJ12 KCNJ14 KCNJ2 KCNJ4 KCNK1 KCNK10 KCNK12 KCNK13 KCNK15 KCNK16 KCNK17 KCNK18 KCNK2 KCNK3 KCNK4 KCNK5 KCNK6 KCNK7 KCNK9 KCNQ1 NKX2-5 NOS1 NPPA NPPC NPR1 NPR2 ORAI1 ORAI2 PLN PRKACA RANGRF RYR1 RYR2 RYR3 SCN10A SCN11A SCN1A SCN1B SCN2A SCN2B SCN3A SCN3B SCN4A SCN4B SCN5A SCN7A SCN8A SCN9A SLC8A1 SLC8A2 SLC8A3 SLN SRI STIM1 TBX5 TNNI3 TRDN TRPC1 WWTR1

Column: 13036_2024_449_MOESM4_ESM.xlsx-Unprimed_vs_Positive_DAA_Result-REACTOME_ION_HOMEOSTASIS; 13036_2024_449_MOESM4_ESM.xlsx-Up-REACTOME_ION_HOMEOSTASIS; 13036_2024_449_MOESM4_ESM.xlsx-Down-REACTOME_ION_HOMEOSTASIS
Genes (54): ABCC9 AHCYL1 ASPH ATP1A1 ATP1A2 ATP1A3 ATP1A4 ATP1B1 ATP1B2 ATP1B3 ATP2A1 ATP2A2 ATP2A3 ATP2B1 ATP2B2 ATP2B3 ATP2B4 CALM1 CAMK2A CAMK2B CAMK2D CAMK2G CASQ1 CASQ2 CLIC2 DMPK FKBP1B FXYD1 FXYD2 FXYD3 FXYD4 FXYD6 FXYD7 ITPR1 ITPR2 ITPR3 KCNJ11 NOS1 ORAI1 ORAI2 PLN PRKACA RYR1 RYR2 RYR3 SLC8A1 SLC8A2 SLC8A3 SLN SRI STIM1 TNNI3 TRDN TRPC1

Column: 13036_2024_449_MOESM4_ESM.xlsx-Unprimed_vs_Positive_DAA_Result-REACTOME_RHO_GTPASES_ACTIVATE_PKNS; 13036_2024_449_MOESM4_ESM.xlsx-Up-REACTOME_RHO_GTPASES_ACTIVATE_PKNS; 13036_2024_449_MOESM4_ESM.xlsx-Down-REACTOME_RHO_GTPASES_ACTIVATE_PKNS
Genes (87): AR CDC25C H2AB1 H2AC14 H2AC18 H2AC19 H2AC20 H2AC4 H2AC6 H2AC7 H2AC8 H2AJ H2AX H2AZ1 H2AZ2 H2BC1 H2BC11 H2BC12 H2BC12L H2BC13 H2BC14 H2BC15 H2BC17 H2BC21 H2BC26 H2BC3 H2BC5 H2BC9 H3-3A H3-3B H3C1 H3C10 H3C11 H3C12 H3C13 H3C14 H3C15 H3C4 H3C6 H3C7 H3C8 H4C1 H4C11 H4C12 H4C13 H4C14 H4C15 H4C16 H4C2 H4C3 H4C4 H4C5 H4C6 H4C8 H4C9 KDM1A KDM4C KLK2 KLK3 MYH10 MYH11 MYH14 MYH9 MYL12B MYL6 MYL9 NCOA2 PAK1 PDPK1 PKN1 PKN2 PKN3 PPP1CB PPP1R12A PPP1R12B PPP1R14A RAC1 RHOA RHOB RHOC SFN YWHAB YWHAE YWHAG YWHAH YWHAQ YWHAZ

Column: 13036_2024_449_MOESM4_ESM.xlsx-Unprimed_vs_Positive_DAA_Result-REACTOME_JOSEPHIN_DOMAIN_DUBS; 13036_2024_449_MOESM4_ESM.xlsx-Up-REACTOME_JOSEPHIN_DOMAIN_DUBS; 13036_2024_449_MOESM4_ESM.xlsx-Down-REACTOME_JOSEPHIN_DOMAIN_DUBS
Genes (12): ATXN3 ATXN3L JOSD1 JOSD2 PRKN RAD23A RAD23B RPS27A UBA52 UBB UBC VCP

Column: 13036_2024_449_MOESM4_ESM.xlsx-Unprimed_vs_Positive_DAA_Result-REACTOME_DNA_DOUBLE_STRAND_BREAK_RESPONSE; 13036_2024_449_MOESM4_ESM.xlsx-Up-REACTOME_DNA_DOUBLE_STRAND_BREAK_RESPONSE; 13036_2024_449_MOESM4_ESM.xlsx-Down-REACTOME_DNA_DOUBLE_STRAND_BREAK_RESPONSE
Genes (72): ABL1 ABRAXAS1 APBB1 ATM BABAM1 BABAM2 BAP1 BARD1 BAZ1B BRCA1 BRCC3 CHEK2 EYA1 EYA2 EYA3 EYA4 H2AX H2BC1 H2BC11 H2BC12 H2BC12L H2BC13 H2BC14 H2BC15 H2BC17 H2BC21 H2BC26 H2BC3 H2BC5 H2BC9 H3-4 H4C1 H4C11 H4C12 H4C13 H4C14 H4C15 H4C16 H4C2 H4C3 H4C4 H4C5 H4C6 H4C8 H4C9 HERC2 KAT5 KDM4A KDM4B KPNA2 MAPK8 MDC1 MRE11 NBN NSD2 PIAS4 PPP5C RAD50 RNF168 RNF8 RPS27A SMARCA5 SUMO1 TP53 TP53BP1 UBA52 UBB UBC UBE2I UBE2N UBE2V2 UIMC1

Column: 13036_2024_449_MOESM4_ESM.xlsx-Unprimed_vs_Positive_DAA_Result-REACTOME_INTERLEUKIN_4_AND_INTERLEUKIN_13_SIGNALING; 13036_2024_449_MOESM4_ESM.xlsx-Up-REACTOME_INTERLEUKIN_4_AND_INTERLEUKIN_13_SIGNALING; 13036_2024_449_MOESM4_ESM.xlsx-Down-REACTOME_INTERLEUKIN_4_AND_INTERLEUKIN_13_SIGNALING
Genes (108): AKT1 ALOX15 ALOX5 ANXA1 BATF BCL2 BCL2L1 BCL6 BIRC5 CCL11 CCL2 CCL22 CCND1 CD36 CDKN1A CEBPD COL1A2 CXCL8 F13A1 FASLG FCER2 FGF2 FN1 FOS FOXO1 FOXO3 FSCN1 GATA3 HGF HIF1A HMOX1 HSP90AA1 HSP90B1 HSPA8 ICAM1 IL10 IL12A IL12B IL13 IL13RA1 IL13RA2 IL17A IL17F IL18 IL1A IL1B IL23A IL23R IL2RG IL4 IL4R IL6 IL6R IRF4 ITGAM ITGAX ITGB1 ITGB2 JAK1 JAK2 JAK3 JUNB LAMA5 LBP LCN2 LIF MAOA MCL1 MMP1 MMP2 MMP3 MMP9 MUC1 MYC NANOG NDN NOS2 OPRD1 OPRM1 OSM PIK3R1 PIM1 POMC POU2F1 PTGS2 RHOU RORA RORC S1PR1 SAA1 SOCS1 SOCS3 SOCS5 SOX2 STAT1 STAT3 STAT6 TGFB1 TIMP1 TNF TNFRSF1B TP53 TWIST1 TYK2 VCAM1 VEGFA VIM ZEB1

Column: 13036_2024_449_MOESM4_ESM.xlsx-Unprimed_vs_Positive_DAA_Result-REACTOME_PI5P_REGULATES_TP53_ACETYLATION; 13036_2024_449_MOESM4_ESM.xlsx-Up-REACTOME_PI5P_REGULATES_TP53_ACETYLATION; 13036_2024_449_MOESM4_ESM.xlsx-Down-REACTOME_PI5P_REGULATES_TP53_ACETYLATION
Genes (9): EP300 ING2 MAP2K6 PIN1 PIP4K2A PIP4K2B PIP4K2C PIP4P1 TP53

Column: 13036_2024_449_MOESM4_ESM.xlsx-Unprimed_vs_Positive_DAA_Result-REACTOME_RAB_GERANYLGERANYLATION; 13036_2024_449_MOESM4_ESM.xlsx-Up-REACTOME_RAB_GERANYLGERANYLATION; 13036_2024_449_MOESM4_ESM.xlsx-Down-REACTOME_RAB_GERANYLGERANYLATION
Genes (64): CHM CHML PTP4A2 RAB10 RAB11A RAB11B RAB12 RAB13 RAB14 RAB15 RAB17 RAB18 RAB19 RAB1A RAB1B RAB20 RAB21 RAB22A RAB23 RAB24 RAB25 RAB26 RAB27A RAB27B RAB29 RAB2A RAB2B RAB30 RAB31 RAB32 RAB33A RAB33B RAB34 RAB35 RAB36 RAB37 RAB38 RAB39A RAB39B RAB3A RAB3B RAB3C RAB3D RAB40A RAB40B RAB40C RAB41 RAB42 RAB43 RAB44 RAB4A RAB4B RAB5A RAB5C RAB6A RAB6B RAB7A RAB7B RAB8A RAB8B RAB9A RAB9B RABGGTA RABGGTB

Column: 13036_2024_449_MOESM4_ESM.xlsx-Unprimed_vs_Positive_DAA_Result-REACTOME_MET_PROMOTES_CELL_MOTILITY; 13036_2024_449_MOESM4_ESM.xlsx-Up-REACTOME_MET_PROMOTES_CELL_MOTILITY; 13036_2024_449_MOESM4_ESM.xlsx-Down-REACTOME_MET_PROMOTES_CELL_MOTILITY
Genes (41): COL11A1 COL11A2 COL1A1 COL1A2 COL24A1 COL27A1 COL2A1 COL3A1 COL5A1 COL5A2 COL5A3 CRK CRKL DOCK7 FN1 GAB1 GRB2 HGF ITGA2 ITGA3 ITGB1 LAMA1 LAMA2 LAMA3 LAMA4 LAMA5 LAMB1 LAMB2 LAMB3 LAMC1 LAMC2 LAMC3 MET PTK2 RAC1 RAP1A RAP1B RAPGEF1 SRC TNS3 TNS4

Column: 13036_2024_449_MOESM4_ESM.xlsx-Unprimed_vs_Positive_DAA_Result-REACTOME_REGULATION_OF_PTEN_MRNA_TRANSLATION; 13036_2024_449_MOESM4_ESM.xlsx-Up-REACTOME_REGULATION_OF_PTEN_MRNA_TRANSLATION; 13036_2024_449_MOESM4_ESM.xlsx-Down-REACTOME_REGULATION_OF_PTEN_MRNA_TRANSLATION
Genes (9): AGO1 AGO2 AGO3 AGO4 MOV10 PTEN TNRC6A TNRC6B TNRC6C

Column: 13036_2024_449_MOESM4_ESM.xlsx-Unprimed_vs_Positive_DAA_Result-REACTOME_PLASMA_LIPOPROTEIN_CLEARANCE; 13036_2024_449_MOESM4_ESM.xlsx-Up-REACTOME_PLASMA_LIPOPROTEIN_CLEARANCE; 13036_2024_449_MOESM4_ESM.xlsx-Down-REACTOME_PLASMA_LIPOPROTEIN_CLEARANCE
Genes (33): AMN AP2A1 AP2A2 AP2B1 AP2M1 AP2S1 APOA1 APOB APOBR APOC1 APOC4 APOE CES3 CLTA CLTC CUBN HDLBP LDLR LDLRAP1 LIPA LIPC LSR MYLIP NCEH1 NPC1 NPC2 NR1H2 NR1H3 PCSK9 SCARB1 SOAT1 SOAT2 VLDLR

Column: 13036_2024_449_MOESM4_ESM.xlsx-Unprimed_vs_Positive_DAA_Result-REACTOME_PHENYLALANINE_METABOLISM; 13036_2024_449_MOESM4_ESM.xlsx-Up-REACTOME_PHENYLALANINE_METABOLISM; 13036_2024_449_MOESM4_ESM.xlsx-Down-REACTOME_PHENYLALANINE_METABOLISM
Genes (6): ASRGL1 IL4I1 KYAT1 PAH PCBD1 QDPR

Column: 13036_2024_449_MOESM4_ESM.xlsx-Unprimed_vs_Positive_DAA_Result-REACTOME_ACTIVATED_NTRK2_SIGNALS_THROUGH_CDK5; 13036_2024_449_MOESM4_ESM.xlsx-Up-REACTOME_ACTIVATED_NTRK2_SIGNALS_THROUGH_CDK5; 13036_2024_449_MOESM4_ESM.xlsx-Down-REACTOME_ACTIVATED_NTRK2_SIGNALS_THROUGH_CDK5
Genes (6): BDNF CDK5 CDK5R1 NTRK2 RAC1 TIAM1

Column: 13036_2024_449_MOESM4_ESM.xlsx-Up-ID; 13036_2024_449_MOESM4_ESM.xlsx-Up-ID_1; 13036_2024_449_MOESM4_ESM.xlsx-Up-ID_2; 13036_2024_449_MOESM4_ESM.xlsx-Up-ID_3; 13036_2024_449_MOESM4_ESM.xlsx-Up-ID_4; and 31 more
Genes (255): ABCF2 ACTL6A ADI1 AFAP1 AHCY AHCYL1 AHNAK AHNAK2 AIMP2 ARFGAP3 ARHGDIA ARHGEF1 ARHGEF7 ARPC1B ARPC5 ATOX1 ATP1B1 ATP1B3 ATP6V0D1 ATP6V1G1 B2M BAZ1B BDH2 CALD1 CAMK2D CCDC124 CCDC86 CD70 CD81 CDC37 CDC42EP4 CDV3 CFDP1 CGGBP1 CHAMP1 CHMP4B CHRAC1 CHTOP CLIP1 CLTA CNOT2 COL5A1 CORO1B COX5B COX6B1 CPSF7 CRK CRKL CRTAP CSRP1 CTSL CTTN CYBA DBI DDX19A DEK DFFA DLST DNAJA3 DNPH1 DSG2 DSP DTYMK DYNLL1 EBNA1BP2 EBP EDF1 EIF2S3 EIF3G EIF5A ELAVL1 EMC7 ETFB EXOSC3 FAHD2A FAM3C FAM50A FAU FBLIM1 FGD2 FIP1L1 FKBP10 FKBP1A FKBP2 FKBP3 FNDC3A FNDC3B FTH1 GAR1 GDI1 GMPPB GOLGB1 GPX1 GRB2 GRPEL1 GULP1 H2AZ1 H3-7 HDGF HIBADH HIGD1A HMGB3 HSPA5 IFITM1 IFT27 IGF2R ISOC1 ITIH3 JPT1 JUNB JUP KPNA4 KRT7 KTN1 LAMTOR5 LGALS1 LGALS3 LLPH LMNB2 LNPK LSM3 LTV1 LUC7L2 MACROH2A2 MAP1A MARCKSL1 MCRIP1 ME1 MESD MIF MRPL12 MRPL19 MRPL50 MTPN MYEF2 MYLK NASP NCAPH NCOA5 NECAP2 NHLRC2 NMT1 NOB1 NOC4L NSFL1C NTMT1 NUDCD2 NUP153 NUP43 OAS1 OCIAD1 PAK2 PALLD PALM2AKAP2 PBDC1 PCLO PDAP1 PDCD1LG2 PDCD5 PDP1 PFDN2 PGRMC1 POLDIP3 POLE3 POR PPAN PPIA PPIF PPT1 PRAF2 PRDX2 PRKCD PSMD4 PSMF1 PTGES3 PTPN12 PYGM QDPR RAB13 RAC1 RANBP1 RBBP7 RBMS1 RHOA RHOC RING1 RIPK2 RNH1 RNPS1 RPL11 RPL19 RPL24 RPL28 RPL35 RPL38 RPL39 RPL5 RPL6 RPL8 RPS12 RPS27A RPS28 RRP15 S100A11 S100A6 SAFB SEC61B SF3A3 SF3B5 SHC1 SLC2A1 SNRPC SNU13 SNX1 SOD1 SP100 SPAG9 SRRM2 SRSF1 SRSF9 STAT3 STK24 STMN1 STX7 SUPT5H TAF15 TALDO1 TBCA TCERG1 THBS1 THRAP3 THUMPD1 TMEM109 TMEM258 TMSB10 TMSB4X TP53 TRAPPC3 TRIP10 TUBA1A TUBA4A TXNDC17 UBAP2 UBTF UCHL1 UHRF1 USP8 VAMP3 VASP WDR18 YBX1 YWHAH ZFR ZNF638 ZYX

Column: 13036_2024_449_MOESM4_ESM.xlsx-Down-ID; 13036_2024_449_MOESM4_ESM.xlsx-Down-ID_1; 13036_2024_449_MOESM4_ESM.xlsx-Down-ID_2; 13036_2024_449_MOESM4_ESM.xlsx-Down-ID_3; 13036_2024_449_MOESM4_ESM.xlsx-Down-ID_4; and 31 more
Genes (427): A2M ACOX1 ACP1 ACSL4 ACTR10 ACTR1A ADD1 ADISSP ADPGK ADSS2 AGK AHCTF1 AKAP8 AKT1S1 AKT2 AMDHD2 ANKFY1 ANKRD28 AP3M1 APOBEC3C APOL2 ARF6 ARIH1 ARL1 ARL2 ARL6IP5 ARMC8 ASCC3 ASPH ATG7 ATP2B4 ATP5MJ ATP6V1D ATP6V1E1 B4GALT1 BABAM2 BCAS2 BCCIP BCL10 BCL2L13 BLVRB BOP1 BPNT2 BRCC3 BTAF1 BTF3 C11orf68 CASP6 CAV1 CAV2 CDC16 CDC23 CDC42BPB CDK11B CDK4 CHMP1A CHMP7 CHURC1 CLASP1 CLPTM1 CNIH4 COASY COPS5 CRYBG1 CRYZ CSNK1A1 CTNNBL1 CTPS1 CTSA CUL2 CUL3 CUL4A CUX1 CWC27 CYB5B DAGLB DAP3 DCPH1 DCTD DCTN4 DCUN1D1 DDX19B DERL1 DERL2 DHCR24 DHRS1 DHX38 DKC1 DNAAF10 DNAJC13 DNAJC3 DNAJC7 DOCK10 DOCK5 DOP1B DPM1 DST ECHDC1 EDC4 EDIL3 EEF1E1 EGLN1 EIF1 EIF2A EIF2B4 EIF3M EIF4G3 EMC2 EMC3 EMG1 ENOPH1 EPN1 EPS15 ERAP2 ERGIC1 ERLIN2 ESYT2 ETV6 FAHD1 FAM114A1 FASTKD4 FEN1 FMR1 FTL GALNT2 GBA1 GBF1 GET4 GLT8D1 GNA11 GNAI3 GORASP2 GPS1 GRN GRWD1 GSPT2 GSTM2 GTF2B GTPBP4 H2BC12 HACD3 HACL2 HARS1 HBS1L HEATR3 HEBP2 HERC4 HSDL2 HSPA14 HSPBP1 IAH1 ICMT IDH3B IFT172 IFT25 IGBP1 ILF2 IPO8 IRGQ ITGA2 ITGAV ITPA IWS1 JAGN1 KAT7 KCTD12 KCTD5 KDSR KIFBP KRT1 KRT2 KRTCAP2 L2HGDH LACTB LAMC1 LARP4 LARP4B LAS1L LGMN LIMS1 LMAN2 LSS LYPLA1 MAN2B1 MAP1LC3B2 MAP1S MAP2K4 MEAK7 METAP1 MFF MFN1 MFN2 MMP14 MMS19 MOB1A MON2 MORF4L1 MRGBP MRI1 MRPL10 MRPL37 MRPL38 MRPL40 MRPL41 MRPL45 MRPS2 MRPS27 MRPS31 MRPS35 MRPS9 MRTO4 MSH6 MT-CYB MTHFS MTX2 MYO1E NAB2 NAGA NAPA NAXE NCAPG NDRG3 NDUFA8 NDUFA9 NDUFAF4 NDUFS1 NDUFS8 NEK9 NFKB1 NFYC NIP7 NIPSNAP3A NIT2 NKPD1 NMI NOSIP NPC1 NPLOC4 NPM1 NRBP1 NSUN2 NUDCD3 NUDT21 NUP37 NUP54 NUP85 NXF1 OSBPL10 OSBPL8 PAF1 PC PCID2 PDCD10 PDCD2L PDCL3 PDS5A PDS5B PDXK PEF1 PELP1 PFDN5 PFKFB3 PFKM PGP PHLDB2 PICALM PIK3C3 PIN4 PIP4P1 PKN2 PLEKHA2 PLXNB2 PNO1 POGLUT3 POLD1 POLR2E POMK PPIH PPP2R2A PPP2R5C PPP2R5E PPP4R1 PPP6C PPP6R3 PPWD1 PRPF18 PSAT1 PSMB3 PSMB8 PSMD5 PSME4 PSMG3 PTBP3 PTEN PTGR1 PTPN11 PURB PUS1 PWP1 QNG1 RAB10 RAB1A RAB1B RAB23 RAB31 RAB32 RAB3B RAB3GAP1 RAB43 RAB5B RASA1 RBMS2 RECQL RIDA RIPK1 RP2 RPA3 RPIA RPL7L1 RPS17 RPS7 RRAGC RRAS RRM2 RRP12 RTCA SAE1 SART3 SBDS SCAMP1 SCCPDH SEC14L2 SEC23IP SEC61G SEC63 SEH1L SH3BGRL SH3BP4 SH3KBP1 SKIC2 SKIC3 SKIC8 SKP1 SLC16A3 SLC25A1 SLC25A4 SLC38A2 SLC38A5 SLK SMARCB1 SMARCD2 SNAP29 SNRPA1 SNX27 SNX4 SOAT1 SPCS2 SPTLC2 SRP68 SRP72 STARD13 STING1 STRN STT3A STXBP1 SUMF2 SUN2 SWAP70 SYAP1 SYF2 SYPL1 TBCE TELO2 TFB2M TGFB1I1 THOC2 TIMM23 TIMM44 TIMM50 TMED5 TMEM245 TMEM65 TNS3 TOM1 TOMM40 TPP2 TRAPPC5 TRIM16 TRIO TRIP13 TRIP6 TRMT6 TSLIG3A TSN TUBB4A TUBGCP2 UBE2H UBE2J1 UBE2Z UBE3C UBLCP1 UCHL3 UFM1 UQCRB USP47 USP48 USP9X VAMP5 VDAC3 VKORC1L1 VMP1 VPS26A VPS26C VPS29 VPS45 WDR11 WDR36 WDR4 WDR48 XPO7 XPOT YKT6 YTHDF3 ZC3H7B ZNF207 ZNF326 ZW10
